Paper: PMC8120456
Source: Rummagene, which extracts columns of genes from supplementary tables. Genes are given as human symbols even where the study used another organism, and not in the table's order.

Column: ijbsv17p1731.nxml--Downstream_target
Caption: Table **1**  Dysregulated circRNAs in thyroid cancer (TC)HMGB1NOTCH3/GATAD2A81ABCA9E2F3——C8orf4CBL/Wnt/β-cateninCXCR1MDM2/p53FGFR1ZEB2RAC1LIPHLMO4promotes `PTC progressionpromotes PTC proliferation and invasion, a novel therapeutic candidate target--TLR4
Genes (11): ABCA9, CXCR1, E2F3, FGFR1, HMGB1, LIPH, LMO4, RAC1, TCIM, TLR4, ZEB2
